Paper: PMC8024183
Gene lists read by software from the paper's tables and supplementary files (Rummagene). Names were converted to human gene symbols, whatever the organism studied; row order is not kept.

Column: roj-2021-00045.nxml--Name
Caption: network’s total nodes set. The nodes with large BC (Table 3) and large degree (**Table 4**)  The list of large degree nodes and their CC valuesTP53AKT1MAPK8MAPK1STAT3MAPK3VEGFAIL6CCND1RELACASP3
Genes (10): PRKDC, SIRT1, TP53, MAPK8, ATM, CASP3, VEGFA, MAPK14, MAPK1, NOTCH1

Column: roj-2021-00045.nxml--Official_gene_symbol
Caption: network’s total nodes set. The nodes with large BC (Table 3) and large degree (**Table 4**)  The list of large degree nodes and their CC valuesTP53AKT1MAPK8MAPK1STAT3MAPK3VEGFAIL6CCND1RELACASP3
Genes (11): STAT3, AKT1, RELA, MAPK8, VEGFA, CASP3, MAPK1, MAPK3, TP53, CCND1, IL6
